Paper: PMC7116863
Gene lists read by software from the paper's tables and supplementary files (Rummagene). Names were converted to human gene symbols, whatever the organism studied; row order is not kept.

Column: EMS114739-supplement-Supplementary_table_2.xlsx-Hoja1-Supplementary_Table_S2_List_of_genes_conserved_on_the_high_CpA_methylated_decile_across_species
Caption: Among the orthologues found in the highly methylated CpA category across species (≥7 species, **Supplementary Table 2**)
Genes (105): PLPP3, ERBB4, CDH4, FGFRL1, TOX, SOX6, EBF3, CERKL, UNC5B, BAMBI, SPAG6, GRIK3, CHD7, KIF26A, METAP1D, WNT16, USP6NL, GMDS, SULF2, CREB5, SDK1, RORA, NFATC1, TOX3, CHST11, TSPAN18, SALL1, IQCH, FNDC3B, LHX2, EYA1, SPSB4, CACHD1, ITPRID2, EOMES, SEMA5B, SHQ1, KIF26B, SALL3, NTN1, PDZRN3, EBF1, BMP7, GPC4, RBMS3, FIGN, IGDCC3, FGFR2, TLE4, MAF, BCAS3, IL17RD, CMTM8, GXYLT2, AUTS2, MAD1L1, GFRA1, HHIP, FOXP4, TLE1, CGNL1, PREX1, CLYBL, FOXP2, TSHZ2, PELI2, TCF7L2, BMI1, ADAM12, LRMDA, PARD3, PRTG, FRMD4B, CACNA2D2, MEIS2, BNC2, ESRRG, LPP, MDFIC, NRP1, NFIA, LMX1B, GLI3, FAM107B, SYT6, ELP4, COMMD3-BMI1, PAG1, SVIL, DLL4, NKD1, MEIS1, SULF1, EFNA5, ZNF423, PTPRM, PROX1, EEFSEC, SOX5, MEGF11, FTO, SLIT2, LRIG1, JAG1, ALPK1
